Paper: PMC3476459
Gene lists read by software from the paper's tables and supplementary files (Rummagene). Names were converted to human gene symbols, whatever the organism studied; row order is not kept.

Column: v1.xml-Table_3-Unnamed_0
Genes (11): CCL11 CCL5 CXCL8 IL10 IL13 IL2 IL3 IL4 IL5 IL6 IL9
